Paper: PMC4786116 (part 1 of 2)
Gene lists read by software from the paper's tables and supplementary files (Rummagene). Names were converted to human gene symbols, whatever the organism studied; row order is not kept.

Column: pone.0150629.s004.xlsx-TCGA_Methyl_ternary-Unnamed_1
Caption: < 0.05 with corresponding gene expression values, and in ternary grouping 154/433 (35.6%) probes (**S4 Table**)  List of TCGA Methylation-Expression correlations according to published Ternary method.(XLSX)  Click here for additional data file
Genes (328): ABHD1, ACAD10, ACO2, ADAM12, ADRA1A, AFMID, AGA, ANKMY1, ANO7, ARFGEF3, ARHGAP21, ARHGDIB, ARHGEF10, ARVCF, ASB4, ASPHD1, ASPHD2, ASXL1, ATXN1, B4GALT1, B4GALT6, BAIAP2L2, BCAT2, BCL7A, BIVM, BKGD, C19orf33, C6orf62, CACNA1D, CALHM2, CBLN3, CCDC57, CCDC8, CCHCR1, CDK11B, CHD6, CHL1, CHPF2, CLASP1, CLDN11, CLN5, CMBL, COLGALT1, CPNE7, CPQ, CSDE1, CSMD2, CXCR4, DACH1, DDC, DENND1B, DGCR2, DKK3, DNMT3A, DOCK1, DPP10, DTWD2, EGLN2, EIF4E2, ELP4, ENPP3, ENTPD4, EPB41L1, EPHA3, ERBB3, ERC1, ESR2, ESRP2, ESYT2, F2RL2, FAAP20, FABP3, FAM174B, FARP1, FBP1, FBXL7, FBXO21, FER, FERMT1, FGD2, FNBP1, FNDC3A, GAB1, GALR3, GATA4, GJD3, GLT8D2, GLYR1, GNB1, GPSM3, H2AC8, HCN2, HDAC4, HECW1, HLA-DOA, HOXA10, HOXA11, HSPA6, IFT80, IGF2, IMMP1L, INS-IGF2, INSR, INSYN2A, IQGAP2, ITGB2, ITGB4, ITSN2, JARID2, JPH4, KCND3, KIF16B, KIFC3, KLF7, KMT2A, LBX2, LILRA2, LRP1, LRP2, LRRC43, LSM6, LTBP3, LTBP4, MACF1, MAGI1, MAN1C1, MAP3K5, MAP4K4, MAP6D1, MAPK8IP3, MAPT, MARCKS, MCM10, MED13L, MEGF10, MGAT5B, MPRIP, MSANTD4, MSI2, MYO10, MYOZ3, NAV2, NCKAP5L, NCLN, NCOR1, NFASC, NFATC1, NFIX, NHERF1, NINJ2, NPAS3, NR4A2, NR6A1, NRXN1, NSD1, NTM, NTN1, NXN, ONECUT2, OR51E2, OTUD7B, PABPC1L, PAFAH1B1, PAX8, PBX2, PCDHA1, PCDHA10, PCDHA11, PCDHA12, PCDHA13, PCDHA2, PCDHA3, PCDHA4, PCDHA5, PCDHA6, PCDHA7, PCDHA8, PCDHA9, PCDHAC1, PCDHGA1, PCDHGA10, PCDHGA11, PCDHGA12, PCDHGA2, PCDHGA3, PCDHGA4, PCDHGA5, PCDHGA6, PCDHGA7, PCDHGA8, PCDHGA9, PCDHGB1, PCDHGB2, PCDHGB3, PCDHGB4, PCDHGB5, PCDHGB6, PCDHGB7, PCDHGC3, PCDHGC4, PCDHGC5, PCK2, PDCD4, PDE11A, PDE2A, PDE4D, PDIA2, PDK2, PDLIM3, PDX1, PFKP, PHF1, PHF20L1, PHF5A, PIGL, PLD1, PLEKHO1, PLXNB2, POGLUT2, POLR1H, PRDM2, PRDM5, PRKAG2, PSEN1, PSMD5, PTCRA, PTHLH, PTMS, PTPN13, RAB37, RARA, RBFOX1, RBFOX3, RBM33, RBPMS, RFFL, RGL2, RGS1, RIN3, RIPOR1, RNF130, RNF207, RNF220, RRP1B, RTEL1, RUNX2, S100A16, SDCBP2, SEC22A, SELENON, SEMA6B, SEMA6D, SEZ6L2, SH3BP2, SH3PXD2A, SIK3, SKAP1, SLC11A2, SLC12A8, SLC16A3, SLC19A1, SLC29A2, SLC2A13, SLC7A4, SLCO4A1, SLIT2, SMAD6, SMARCD2, SMC4, SMURF2, SNRPN, SNURF, SOS2, SPTBN1, SSU72, ST6GALNAC4, STK4, SYNM, TAF1D, TBC1D1, TBX2, TBX3, TCF19, TCF3, TFAP2A, TFEB, TIAL1, TK1, TKT, TNIK, TNPO2, TNRC18, TNXB, TPD52, TRABD, TRAK1, TRDMT1, TSEN54, TTBK1, UGCG, ULK4, UNKL, UPF2, VAMP5, VAX2, VWA1, WDR41, WDR86, WIPF3, WNT3, YIF1B, ZBTB7A, ZBTB7B, ZFP36, ZFP36L2, ZIC1, ZIK1, ZMYND8, ZNF229, ZNF382, ZNF385B, ZNF423, ZNF518B, ZNF529, ZNF660, ZNF853, ZNF875, ZSCAN12

Column: pone.0150629.s001.xlsx-S1_Table_final-Unnamed_1
Caption: Overall, the analysis revealed 1291 differentially methylated CpG loci (DML) encompassing 629 unique genes (**S1 Table**)  List of Differentially Methylated Probes.(XLSX)  Click here for additional data file
Genes (352): AAK1, ABCA13, ADAMTS16, ADARB2, ADCY2, ADNP2, ADRB3, ALS2CL, ALX3, ALX4, ANKS1A, ANO3, ARID3B, ATP10B, AVIL, B4GALNT1, B4GALNT3, BFSP2, BHLHA9, BNIP3L, BOC, C1QL2, CACNA2D4, CACNG8, CALHM3, CAMTA1, CBLN1, CCDC102A, CCSER1, CD1B, CD1C, CD300E, CDC14C, CDH12, CDH8, CFAP299, CFHR1, CFHR2, CLDN17, CLEC3A, CLEC4D, CLEC4E, CLMB, CMTM2, CNTNAP1, CNTNAP5, COL23A1, COX7B2, COXFA4L2, CPNE4, CRISP3, CRLF1, CSMD1, CSMD2, CSRNP1, CTU1, CXXC5, CYLC2, CYRIA, DCD, DCUN1D2, DDAH2, DEFA5, DEFB115, DEFB125, DLX5, DMRT3, DNAJB6, DPP6, DSCAM, EHBP1L1, ELK3, EN1, EPS8L2, ESYT1, EYS, FAT3, FBXL14, FCRL2, FCRL3, FGF10, FOXK1, FPR1, FPR2, FSD1, FSIP1, FTMT, FZD1, GABRG3, GABRR3, GALNT14, GALNTL6, GAPDH, GIMAP1, GIMAP4, GIMAP7, GLP2R, GLT1D1, GMIP, GPC5, GPLD1, GPR158, GPR37, GRID2, GRIN2B, GRM6, GRXCR1, GZMB, H4C6, HCN1, HES3, HLA-DQA2, HLA-DRA, HMCN1, HMX2, HOXA3, HOXC10, HOXD13, HSD17B2, HTR5A, IL17A, INA, ITPRID1, IZUMO1, JAGN1, KAT6B, KCNG2, KCNH3, KCNH8, KCNIP4, KCNJ2, KCNK6, KDM6B, KIAA1217, KIF26B, KIF2B, KIRREL3, KRCC1, KRT3, KRTAP11-1, LEFTY1, LETM1, LHX2, LILRB1, LPCAT1, LRIG1, LRP1B, LRP5, LRRN1, MAD2L1, MAP3K12, MBOAT1, MDGA2, MEP1B, MEST, MEX3B, MINAR1, MNDA, MORN3, MRGBP, MTHFD1L, MYORG, MYT1L, NAALADL2, NALCN, NAT16, NAV2, NDST3, NDST4, NELL2, NEUROD4, NKAIN3, NKX2-2, NKX2-8, NKX6-1, NLRP13, NLRP2, NOL4L, NR2E1, NR2F1, NYAP2, OPCML, OR10AG1, OR10C1, OR10G2, OR10J1, OR10K2, OR10T2, OR10Z1, OR13A1, OR13C8, OR14A16, OR14C36, OR14J1, OR1A1, OR2G2, OR2G3, OR2G6, OR2J2, OR2J3, OR2L13, OR2M2, OR2M3, OR2T3, OR2T34, OR2T6, OR2W1, OR2Y1, OR4C6, OR4S2, OR51A2, OR51E1, OR51I2, OR52E8, OR52I2, OR52M1, OR52N1, OR5A1, OR5AS1, OR5H15, OR5H6, OR5P2, OR5T1, OR6C4, OR6K2, OR6K6, OR6P1, OR7C2, OR7G1, OR7G2, OR8K3, OR9A4, OR9G4, OR9K2, OTOL1, OTX1, PAX4, PEX14, PGK2, PHLDA3, PHLDB3, PIP, POM121L12, POU4F2, PPFIA2, PPP1R12C, PRDM14, PRSS55, PTGDR2, PTPN23, PTPRR, PTPRZ1, PXDNL, PYDC2, RAI1, RAPGEFL1, REM2, RFPL4A, RGS10, RIPPLY3, RTN4RL1, SCGB3A2, SCN11A, SCNN1A, SCRT2, SCUBE1, SDCCAG8, SDK1, SELP, SEMA5A, SERPINB13, SH2B2, SH3GL2, SHANK2, SHISA9, SIAH1, SIGLEC12, SLC10A2, SLC12A5, SLC16A8, SLC25A2, SLC2A2, SLC45A3, SLC6A3, SLITRK5, SOX10, SOX13, SPATA16, SPEG, SPIDR, SPMAP1, SPSB1, SRD5A2, SRRM4, ST8SIA2, SYT4, TAL1, TAMALIN, TBC1D16, TBR1, TBX15, TCERG1L, TENM2, TENM4, TFAP2E, THSD4, TIMP2, TLX3, TMEM132C, TMEM132D, TMEM151B, TMPRSS11E, TNFSF9, TNK2, TNRC18, TRAT1, TRHDE, TRIM31, TRIM46, TRIM71, TRPM4, TSBP1, TSPAN10, TTC7A, TTYH3, UBALD1, UNC119B, UNC5D, USP2, USP35, VAX1, VN1R4, VPS37B, VWA7, WDR88, WFDC6, WRAP73, YEATS4, YJEFN3, ZBTB16, ZC3H3, ZDHHC1, ZFP2, ZFP42, ZNF154, ZNF479, ZNF716, ZNF763, ZNF804B, ZSCAN18, ZYG11B, ZZEF1

Column: pone.0150629.s006.xlsx-Cellular_Assembly_Organizatio-Supplementary_Table_6_Top_5_molecular_and_cellular_functions_for_associated_gene_list_as_determined_by_IPA_analysis; pone.0150629.s006.xlsx-Cell_Morphology-Unnamed_1; pone.0150629.s006.xlsx-Cellular_Function_Maintenance-Unnamed_1
Caption: Morphology, Cellular Assembly and Organization, Cellular Function and Maintenance, and Cell Death and Survival (**S6 Table**)  Top 5 molecular and cellular functions for associated gene list as determined by IPA analysis.(XLSX)  Click here for additional data file
Genes (62): ACTR2, ARL3, ATG7, ATXN1, CDK11B, CDK9, CHL1, COL25A1, CXCR4, DKK3, DNM3, DOCK1, DZIP1, EPHA3, FARP1, FER, FNBP1, GAB1, GNA13, HDAC4, INSR, ITGB1, ITGB4, KLF7, LRP1, MAPK8IP3, MAPT, MARCKS, MPRIP, MTSS1, MYO10, NCAM1, NFIX, NHERF1, NRP1, NTN1, ONECUT1, ONECUT2, PAK2, PLD1, PLEC, PLEKHO1, PLXNB2, PPP3CA, PSEN1, RERE, RHOF, RIMS3, RPGRIP1L, SDK2, SH2B1, SLC11A2, SLIT2, SPTBN1, STIL, TCTN2, TNIK, UGCG, ULK4, VAX2, WDR35, WNT3

Column: pone.0150629.s006.xlsx-Cellular_Assembly_Organizatio-Unnamed_1; pone.0150629.s006.xlsx-Cellular_Function_Maintenance-Unnamed_2
Genes (72): ACTG1, ACTR2, ARL3, ATG7, ATXN1, CCDC8, CDK11B, CDK9, CHL1, CLASP1, COL25A1, CXCR4, DKK3, DNM3, DOCK1, DZIP1, EPHA3, FARP1, FER, FNBP1, GAB1, GNA13, GRK4, HDAC4, INSR, ITGB1, ITGB4, KIFC3, KLF7, LDLR, LRP1, LRP2, MAP6D1, MAPK8IP3, MAPT, MARCKS, MPRIP, MTSS1, MYO10, NCAM1, NDRG1, NFIX, NHERF1, NRP1, NTN1, ONECUT1, ONECUT2, PAFAH1B1, PAK2, PLD1, PLEC, PLEKHO1, PLXNB2, PPP3CA, PSEN1, RERE, RHOF, RIMS3, RPGRIP1L, SDK2, SH2B1, SLC11A2, SLIT2, SPTBN1, STIL, TCTN2, TNIK, UGCG, ULK4, VAX2, WDR35, WNT3

Column: pone.0150629.s006.xlsx-Cellular_Assembly_Organizatio-Unnamed_2
Genes (7): ACAT1, MAPT, NTN1, PAFAH1B1, PLD1, PLEC, PSEN1

Column: pone.0150629.s006.xlsx-Cellular_Assembly_Organizatio-Unnamed_3; pone.0150629.s006.xlsx-Cellular_Function_Maintenance-Unnamed_3
Genes (87): ACTG1, ACTR2, ADAM12, ARHGAP21, ARHGDIB, ARL3, ATG7, ATXN1, CCDC8, CDK11B, CDK9, CHL1, CLASP1, CLN5, COL25A1, CXCR4, DKK3, DNM3, DOCK1, DZIP1, EHD2, EPHA3, FARP1, FAT1, FER, FNBP1, GAB1, GNA13, GPSM2, GRK2, GRK4, HDAC4, INSR, ITGB1, ITGB4, KIFC3, KLF7, LDLR, LRP1, LRP2, MAP6D1, MAPK8IP3, MAPT, MARCKS, MPRIP, MTSS1, MYO10, NCAM1, NDRG1, NFIX, NHERF1, NRP1, NTN1, ONECUT1, ONECUT2, PAFAH1B1, PAK2, PARP1, PLD1, PLEC, PLEKHO1, PLXNB2, PPP3CA, PSEN1, RERE, RHOF, RIMS3, RPGRIP1L, SDK2, SELENON, SH2B1, SLC11A2, SLIT2, SPG7, SPTBN1, STIL, SYNM, TBC1D20, TCTN2, TFEB, TNIK, TRIO, UGCG, ULK4, VAX2, WDR35, WNT3

Column: pone.0150629.s006.xlsx-Cellular_Assembly_Organizatio-Unnamed_4; pone.0150629.s006.xlsx-Cellular_Function_Maintenance-Unnamed_4
Genes (80): ACTG1, ACTR2, ADAM12, ARHGDIB, ARL3, ATG7, ATXN1, CCDC8, CDK11B, CDK9, CHL1, CLASP1, COL25A1, CXCR4, DKK3, DNM3, DOCK1, DZIP1, EHD2, EPHA3, FARP1, FAT1, FER, FNBP1, GAB1, GNA13, GPSM2, GRK2, GRK4, HDAC4, INSR, ITGB1, ITGB4, KIFC3, KLF7, LDLR, LRP1, LRP2, MAP6D1, MAPK8IP3, MAPT, MARCKS, MPRIP, MTSS1, MYO10, NCAM1, NDRG1, NFIX, NHERF1, NRP1, NTN1, ONECUT1, ONECUT2, PAFAH1B1, PAK2, PLD1, PLEC, PLEKHO1, PLXNB2, PPP3CA, PSEN1, RERE, RHOF, RIMS3, RPGRIP1L, SDK2, SH2B1, SLC11A2, SLIT2, SPTBN1, STIL, SYNM, TCTN2, TNIK, TRIO, UGCG, ULK4, VAX2, WDR35, WNT3

Column: pone.0150629.s006.xlsx-Cellular_Assembly_Organizatio-Unnamed_5; pone.0150629.s006.xlsx-Cellular_Growth_Proliferation-Unnamed_3; pone.0150629.s006.xlsx-Cell_Morphology-Unnamed_4
Genes (29): ADAM17, CHL1, DOCK1, ESR2, ETV5, GAB1, ITGB1, KLF7, LAMA3, MAP3K5, MAPT, MARCKS, MPRIP, MYO10, NCAM1, NFIX, NINJ2, NRP1, NRXN1, NTN1, PAFAH1B1, PLD1, PSEN1, PTPRA, RIMS3, SH2B1, SLIT2, SPTBN1, TRIO

Column: pone.0150629.s006.xlsx-Cellular_Assembly_Organizatio-Unnamed_7; pone.0150629.s006.xlsx-Cell_Morphology-Unnamed_7; pone.0150629.s006.xlsx-Cellular_Function_Maintenance-Unnamed_5
Genes (15): ACTR2, ARL3, CDK11B, CDK9, DZIP1, EPHA3, INSR, ONECUT1, ONECUT2, PAK2, RPGRIP1L, STIL, TCTN2, ULK4, WDR35

Column: pone.0150629.s006.xlsx-Cellular_Assembly_Organizatio-Unnamed_14
Genes (6): GAB1, ITGB2, MTSS1, PAK2, SLIT2, TRIO

Column: pone.0150629.s006.xlsx-Cellular_Assembly_Organizatio-Unnamed_17; pone.0150629.s006.xlsx-Cell_Morphology-Unnamed_18; pone.0150629.s006.xlsx-Cellular_Function_Maintenance-Unnamed_9
Genes (18): ATXN1, COL25A1, DOCK1, FARP1, FER, FNBP1, ITGB1, KLF7, MAPT, NCAM1, NRP1, NTN1, PLD1, PSEN1, RIMS3, SDK2, SLIT2, UGCG

Column: pone.0150629.s006.xlsx-Cellular_Assembly_Organizatio-Unnamed_21
Genes (7): INSR, ITGB2, MARCKS, MPRIP, PAFAH1B1, PLEC, TTN

Column: pone.0150629.s006.xlsx-Cellular_Assembly_Organizatio-Unnamed_22; pone.0150629.s006.xlsx-Cell_Morphology-Unnamed_26; pone.0150629.s006.xlsx-Cellular_Function_Maintenance-Unnamed_11
Genes (24): ATG7, ATXN1, CHL1, COL25A1, DOCK1, FARP1, FER, FNBP1, ITGB1, KLF7, MAPT, NCAM1, NRP1, NTN1, PLD1, PPP3CA, PSEN1, RERE, RIMS3, SDK2, SLC11A2, SLIT2, TNIK, UGCG

Column: pone.0150629.s006.xlsx-Cellular_Assembly_Organizatio-Unnamed_25; pone.0150629.s006.xlsx-Cell_Morphology-Unnamed_32; pone.0150629.s006.xlsx-Cellular_Function_Maintenance-Unnamed_13
Genes (7): COL25A1, KLF7, NRP1, NTN1, PLD1, SLIT2, UGCG

Column: pone.0150629.s006.xlsx-Cellular_Growth_Proliferation-Unnamed_1
Genes (191): ABCB1, ACAT1, ACTG1, ADAM12, ADAM17, ADRA1A, AGA, AGO4, AHNAK, AKAP13, ANXA11, ARHGDIB, ARL3, ATG12, ATG7, ATXN1, B4GALT1, B4GALT6, BRCA2, CACNA1D, CCDC8, CCHCR1, CCNH, CCNL2, CDC7, CDK11B, CDK13, CDK9, CFTR, CHD4, CHL1, CLDN11, CSE1L, CUL4A, CUX1, CXCR4, DACH1, DIS3L2, DKK3, DOCK1, EEF1D, EGLN2, EIF4E, EPC1, ERBB3, ESR2, ETV5, EVI5, FABP3, FANCA, FBP1, FBXL7, FER, FERMT1, FOXN3, GAB1, GATA4, GGA2, GNA13, GNB1, GPER1, GRK2, H2AC8, HDAC4, HINT1, HNRNPD, HOXA11, INSR, ITGB1, ITGB2, ITGB4, IVNS1ABP, JARID2, KCNA1, KCND3, KLF7, KMT2A, KMT2E, LAMA3, LEF1, LRP1, LRP2, LRP6, LTBP3, LTBP4, MAGI1, MAP3K5, MAP4K4, MAP7, MAPT, MARCKS, MCM10, METAP2, MLLT6, MPRIP, MSI2, MTSS1, MYO10, NCAM1, NCOR1, NCOR2, NDRG1, NDUFAF4, NFATC1, NFIX, NHERF1, NINJ2, NPAS3, NR4A2, NR6A1, NRP1, NRXN1, NTN1, OGFOD1, PAFAH1B1, PAK2, PARP1, PAX3, PCK2, PDE2A, PDE4D, PDX1, PFKP, PHF1, PLCL2, PLD1, PLEC, PLEKHO1, PLXNB2, PPP3CA, PRDM2, PSEN1, PTCRA, PTHLH, PTPN13, PTPRA, RAD17, RARA, RBM5, RGL2, RIMS3, RPGRIP1L, RUNX2, SART3, SCIN, SEMA6B, SH2B1, SH3BP2, SKAP1, SKAP2, SLC19A1, SLC25A42, SLC29A2, SLC7A4, SLFN5, SLIT2, SMAD6, SMURF2, SOS2, SPINT2, SPTBN1, STAG1, STIL, STK4, SUZ12, SYMPK, SYNM, TBX2, TBX3, TCF19, TCF3, TFAP2A, TIAL1, TIMELESS, TLN2, TNIK, TNXB, TPD52, TRIO, UBE2D3, UGCG, USP36, WNT3, ZBTB7A, ZBTB7B, ZFP36, ZFP36L1, ZFP36L2, ZIC1, ZMYM2, ZNF423

Column: pone.0150629.s006.xlsx-Cellular_Growth_Proliferation-Unnamed_2
Genes (58): ACTG1, ADAM12, ARHGDIB, ARL3, ATXN1, B4GALT1, BRCA2, CHL1, CLDN11, CUL4A, CXCR4, DNMT3A, EEF1D, EIF4E, EPC1, ERBB3, ETV5, FNDC3A, GATA4, HDAC4, HOXA11, HSD17B4, HSF2, INSR, ITGB1, LDLR, MAP3K5, MAP7, MEGF10, MSI2, NCAM1, NCOR1, NFATC1, NR6A1, ONECUT1, PABPC1L, PAFAH1B1, PAX3, PAX8, PDX1, PLEC, PLEKHO1, PTCRA, PTHLH, RARA, RUNX2, SH2B1, SH3PXD2A, TBC1D20, TBX3, TCF3, TFAP2A, TIAL1, TK1, TTN, WIPF3, ZBTB7B, ZNF423

Column: pone.0150629.s006.xlsx-Cellular_Growth_Proliferation-Unnamed_4
Genes (36): ADAM17, CHL1, DOCK1, ESR2, ETV5, GAB1, ITGB1, KCNA1, KLF7, LAMA3, MAP3K5, MAPT, MARCKS, MPRIP, MYO10, NCAM1, NFIX, NINJ2, NRP1, NRXN1, NTN1, PAFAH1B1, PAX3, PLD1, PLXNB2, PSEN1, PTPRA, RIMS3, RPGRIP1L, SH2B1, SLIT2, SPTBN1, TRIO, WNT3, ZIC1, ZNF423

Column: pone.0150629.s006.xlsx-Cellular_Growth_Proliferation-Unnamed_5
Genes (78): ABCB1, ACAT1, ADAM12, ADAM17, AGA, ATG7, BRCA2, CCNL2, CDK11B, CSE1L, CUL4A, CXCR4, DACH1, DKK3, EIF4E, ERBB3, ESR2, FANCA, FOXN3, GAB1, GATA4, GPER1, HDAC4, INSR, ITGB1, ITGB4, KMT2A, KMT2E, LEF1, LRP1, LRP6, MAGI1, MAP4K4, NCAM1, NCOR1, NCOR2, NDRG1, NDUFAF4, NHERF1, NR4A2, NRP1, PAFAH1B1, PARP1, PAX3, PCK2, PDE4D, PDX1, PFKP, PHF1, PLD1, PRDM2, PSEN1, PTHLH, PTPN13, RARA, RBM5, RGL2, RUNX2, SEMA6B, SLC19A1, SLC25A42, SLFN5, STK4, SUZ12, SYNM, TBX2, TBX3, TCF3, TFAP2A, TNIK, TNXB, TPD52, TRIO, UBE2D3, UGCG, USP36, ZBTB7A, ZFP36

Column: pone.0150629.s006.xlsx-Cellular_Growth_Proliferation-Unnamed_8
Genes (27): B4GALT1, CUL4A, CXCR4, EIF4E, ERBB3, ESR2, FERMT1, INSR, ITGB1, LAMA3, LRP6, LTBP4, MAP3K5, METAP2, MTSS1, NCOR1, NFATC1, PAK2, PAX3, PSEN1, PTHLH, RARA, SH2B1, SPINT2, SPTBN1, SUZ12, TIMELESS

Column: pone.0150629.s006.xlsx-Cellular_Growth_Proliferation-Unnamed_9
Genes (6): ATXN1, CHL1, CXCR4, NCAM1, SH2B1, ZNF423

Column: pone.0150629.s006.xlsx-Cellular_Growth_Proliferation-Unnamed_10
Genes (11): B4GALT6, ESR2, MAPT, NCAM1, NCOR2, NPAS3, NTN1, PLXNB2, PSEN1, ZIC1, ZNF423

Column: pone.0150629.s006.xlsx-Cellular_Growth_Proliferation-Unnamed_12
Genes (24): ARHGDIB, B4GALT1, BRCA2, CLDN11, CUL4A, CXCR4, DNMT3A, ETV5, FNDC3A, GATA4, HOXA11, HSD17B4, HSF2, INSR, MAP7, NR6A1, PABPC1L, PAFAH1B1, PAX8, RARA, TBC1D20, TIAL1, TK1, WIPF3

Column: pone.0150629.s006.xlsx-Cell_Morphology-Unnamed_2
Genes (108): ABCB1, ACTR2, ADAM12, ADAM17, ADRA1A, AGA, AGO4, AKAP13, ANO6, ARFGEF3, ASXL1, ATF7, ATG7, ATXN1, B4GALT1, BRCA2, CACNA1D, CCHCR1, CDC5L, CFTR, CHL1, CLDN11, CUL4A, CXCR4, DKK3, DNM3, DOCK1, EIF4E, EPB41L1, ERBB3, ESR2, ETV5, FAT1, FKBP3, FNBP1, GAB1, GATA4, GGA2, GNA13, HSD17B4, HSF2, INSR, ITGB1, ITGB2, ITGB4, KLF7, KMT2A, KMT2E, LAMA3, LDLR, LEF1, LRP1, LRP2, MAN1C1, MAP3K5, MAP7, MAPK8IP3, MAPT, MARCKS, MBNL2, MPRIP, MTSS1, NCAM1, NCOR1, NFASC, NHERF1, ONECUT1, PABPC1L, PAFAH1B1, PAK2, PARP1, PAX3, PAX8, PDX1, PLD1, PLEC, PLXNB2, POLG2, PPM1E, PPP3CA, PSEN1, PTCRA, PTHLH, PTPN13, PTPRA, RARA, RHOF, RUNX2, SCIN, SELENON, SH2B1, SIK3, SLC11A2, SPG7, SPTBN1, STK4, SYNM, SYTL2, TCF3, TCTN2, TNXB, TPD52, TRIO, TTN, UGCG, VAX2, WIPF3, ZNF423

Column: pone.0150629.s006.xlsx-Cell_Morphology-Unnamed_3
Genes (76): ABCB1, ADAM17, AGA, AGO4, AKAP13, ANO6, ARFGEF3, ASXL1, ATF7, ATG7, B4GALT1, BRCA2, CACNA1D, CFTR, CHL1, CLDN11, CUL4A, CXCR4, DNM3, ERBB3, ESR2, ETV5, FAT1, GATA4, HSD17B4, INSR, ITGB1, ITGB2, ITGB4, KLF7, KMT2A, KMT2E, LAMA3, LDLR, LEF1, LRP2, MAPK8IP3, MAPT, MBNL2, NCAM1, NCOR1, NFASC, NHERF1, ONECUT1, PABPC1L, PAFAH1B1, PARP1, PAX8, PDX1, PLEC, PLXNB2, POLG2, PPP3CA, PSEN1, PTCRA, PTHLH, PTPN13, PTPRA, RARA, RUNX2, SH2B1, SIK3, SLC11A2, SPG7, SPTBN1, STK4, SYTL2, TCF3, TCTN2, TNXB, TRIO, TTN, UGCG, VAX2, WIPF3, ZNF423
